Paper: PMC10207872
Source: Rummagene, which extracts columns of genes from supplementary tables. Genes are given as human symbols even where the study used another organism, and not in the table's order.

Column: JAFES-38-S1-48.nxml--Genes
Caption: (NM_006005.3). Reportedly, all three variants are found to be deleterious according to SIFT score (**Table 4**)  Risk variants in the IRS-2, CDKAL1, PAX4, WFS1 and CAPN10 gene reported in the study subjectsCAPN10PAX4IRS-2NEUROD1CDKAL1WFS1
Genes (6): CDKAL1, PAX4, WFS1, NEUROD1, IRS2, CAPN10
